Source: Rummagene, which extracts columns of genes from supplementary tables. Genes are given as human symbols even where the study used another organism, and not in the table's order.

Genes (28): CYP2C9, CYP3A5, ABCG2, UGT2B7, NAT1, SLC22A2, SLCO2B1, UGT1A1, CYP3A4, GSTP1, CYP1A1, CYP2D6, DPYD, CYP2B6, TPMT, SLCO1B3, CYP2C19, VKORC1, NAT2, SLC15A2, ABCB1, SLCO1B1, CYP2C8, CYP2A6, UGT2B15, ABCC2, SLC22A1, CYP1A2
Column: v1.xml-TABLE_2-Gene_Symbol; v1.xml-TABLE_3a-Gene_Symbol; v1.xml-TABLE_3b-Gene_Symbol; v1.xml-TABLE_3c-Gene_Symbol; v1.xml-TABLE_3d-Gene_symbol; and 1 more

Paper: PMC6320343
